Source: Rummagene, which extracts columns of genes from supplementary tables. Genes are given as human symbols even where the study used another organism, and not in the table's order.

Genes (410): MRC2, CLCC1, VRK2, HSPA1A, SLC39A6, PCCA, SREK1IP1, IGSF3, CDC42EP4, DNAJC1, BSG, PAK4, VANGL1, SPAG1, SLC25A3, STAM, MEAK7, DST, RAI14, ROBO1, EFNB1, LNPEP, PLXNA1, SYAP1, STT3B, CSPG4, PLCL2, ADD3, CPNE3, SNAP29, LAYN, SLC4A7, DAG1, CANX, FAM171B, C1orf35, USP43, SACK1B, FLG, MARK3, ELMOD3, CCDC47, DOCK7, RPL18, EXOC3, UBIAD1, SMPD4, SLITRK4, PDXDC1, EPB41L5, APBB1, ECE1, MAGI1, SNAP23, STBD1, SLC19A1, PLEKHA5, CEMIP2, KPRP, BASP1, FGD6, FMNL1, NDRG1, ANKRD50, GAB1, CDCA3, BAIAP2L1, SLC16A3, SEC22B, NOP56, LRP8, UBE2J1, EPHB4, AKAP12, CNP, WDR20, SLC7A5, SLC5A3, LZTS2, RASAL2, CXADR, SCYL3, VEZT, CBARP, ARHGAP39, GOLGB1, MARCKS, KRT1, LRRC8C, CASP14, SLC1A5, GOPC, SRC, PALM2AKAP2, JUP, PARD3, ROR2, PPFIA1, ARHGAP29, VMA12, ABI1, ITGB1, H1-3, LUC7L3, OSBPL11, TOR1AIP1, DLG5, HMOX2, APBB2, SEPTIN7, LBR, LMAN1, ITGB5, CDC42EP1, SLC29A1, FERMT2, INPP4B, ARL13B, KRT14, PHACTR4, SLITRK5, DSG2, GNA13, KRT77, RRBP1, DHRS7, NDRG3, DCBLD1, JAG2, TFRC, STK10, SCRIB, AHNAK2, TENM2, PCCB, TRIM13, PI4KA, CD320, EPHA2, CANT1, SPTBN2, PTPN2, TBC1D10A, HGS, FLRT2, HLA-A, EMD, ICAM1, ZC3HAV1, DSC1, SPECC1, CLDN4, SEC16A, GNL3, TTK, TMEM87A, FMN2, ELFN1, SNX3, BAIAP2, STEAP3, AHNAK, ZDHHC8, PTK7, GPRIN1, PICALM, ELFN2, CD44, PPFIBP1, TRPM4, SLC38A1, PKN2, FLOT1, TACC1, DDRGK1, RPL17, PC, RALGAPA1, ACACA, TAOK1, PTPRJ, MTDH, EPHB1, RAB3IL1, H3C1, NIBAN1, AP1B1, PLCB4, CERS4, STX11, ROCK1, ITGA6, AP2B1, GORASP2, CCDC88A, NIBAN2, NOTCH2, SLC7A11, SLC38A2, RABL3, TAOK3, TRIP11, ESYT2, CAV1, LYAR, SCARB1, PEAK1, ARHGAP21, ATP2B1, STX5, TTF1, SLC16A1, TMEM209, NOP58, IGF2R, LRRC59, RDX, FAM171A1, PGRMC2, SLK, ZFPL1, MARK2, FLG2, ITM2C, KRT17, LMNA, LMNB1, DSG1, NECTIN3, ARG1, ALCAM, EPHB2, H1-2, POR, ATP1A1, ALDH3A2, LRSAM1, SON, STXBP3, RALGAPA2, H1-0, RAB7A, SLC6A8, NUMB, PTPRM, PANX1, PPP1R16B, ARHGAP1, NOTCH1, PTPN1, CTNND1, LRRC57, SCAMP1, SLC9A1, UTRN, YKT6, TMPO, VDAC2, LLGL1, KRT10, SPTBN1, MCCC1, SLC6A15, PLCB3, VAPA, LLPH, ANKRD26, SERPINH1, VAT1, ABCC1, EPB41L2, ARGLU1, WASF2, RP2, LYN, YES1, ACBD3, SHB, CLMP, SLC3A2, UQCRC1, TANC1, LEMD3, RAB3B, DLC1, CAVIN1, CKAP4, ABCC5, GPAT4, FAM135A, LRRC8A, EPB41L3, EFNB2, FARP1, CDC42BPA, INSR, NHSL3, GOLGA3, KNOP1, ADCY9, KRT2, SYNE2, RELL1, SOWAHC, TSC1, FCHO2, KRT78, ANKLE2, RPN2, PTPRF, PLCB1, F3, ADGRL2, RPL29, CISD2, KTN1, GGT7, KRT5, SEMA4C, DSC2, PCDHGB5, SEPTIN10, RAB6A, RAB23, PSMC1, DIAPH3, PLXNB2, NECTIN2, MAP4K4, RPS27A, INF2, TRPM7, CLCN7, SYTL4, OSBPL8, TRIO, OCLN, CPD, SPEG, SLC39A10, CDKAL1, VAPB, DCBLD2, UBXN4, ARFGEF1, RAB11FIP1, MCAM, PACS1, ZDHHC5, EHD1, PODXL, TMX1, NEO1, EPB41L1, USP32, RFTN1, EFR3A, AFDN, IGF1R, LRBA, ERBIN, PACSIN2, FAM91A1, KIRREL1, LAMTOR1, LAT2, PGRMC1, EPB41, LSR, FAM171A2, SRPRA, DIP2A, GOLGA5, ROCK2, PALM, PREB, CLGN, SNX9, EHBP1, CARMIL1, TOR1AIP2, SLC20A2, SLC12A2, TENM3, IL6ST, FAU, FAM234A, H1-5, ACACB, SLC38A5, THSD1, EIF2AK3, EGFR, MACF1, CLDN1, ADAM9, RAB11FIP5, PKP4, MYOF, CHMP4B, PLSCR3, RPL23A, TBC1D22B, ESYT1, TAF7, ITM2B, CNTNAP1, DLG1, JPH1, VAMP3
Column: crc-24-0240_supplementary_table_1_suppst1.docx-0-Supplemental_Table_1

Paper: PMC11218812
